Paper: PMC10984622 (part 1 of 6)
Gene lists read by software from the paper's tables and supplementary files (Rummagene). Names were converted to human gene symbols, whatever the organism studied; row order is not kept.

Column: pwad038_suppl_supplementary_table_s4.xlsx-P2_Bortezomib-Vivo_UP
Genes (1483): A1CF, AADAT, AAGAB, ABCC4, ABCD3, ABHD6, ABI2, ABRACL, ACACA, ACAT2, ACLY, ACSL3, ACSL4, ACTG2, ACTR5, ADA, ADAMTS2, ADAMTSL5, ADGRL1, ADK, ADM5, ADO, ADRB1, ADSL, AFMID, AGAP9, AGPS, AHSA1, AIF1L, AIG1, AIRIM, AK2, AK6, AKIRIN1, ALDH5A1, ALG2, ALG6, ALG9, AMD1, ANAPC7, ANKRD26, ANKRD46, ANP32A, ANXA4, ANXA8L1, AP1S2, AP3M2, APEX1, APOLD1, APOO, APPBP2, APTX, AREG, ARHGAP10, ARL10, ARL13B, ARL14EP, ARL5B, ARL6, ARMC1, ARMC10, ARMC2, ARMC7, ARMC9, ARRDC4, ARSG, ASB3, ASB9, ATAD2, ATAT1, ATF1, ATF7, ATF7IP2, ATG4C, ATL2, ATM, ATP11C, ATP5F1E, ATP5MC1, ATP5ME, ATP5MJ, ATP5MK, ATP5PB, ATP5PD, ATP5PF, ATP5PO, ATP6AP2, ATR, ATXN3, AVIL, AZGP1, B3GAT1, B4GALNT4, BAG4, BBS1, BBS5, BCCIP, BCL11B, BCL7A, BCS1L, BEND3, BET1, BGN, BICD2, BLM, BLOC1S5, BLZF1, BMP6, BNC2, BOK, BOLA3, BRCA1, BRCC3, BRD7, BRI3BP, BRIP1, BRIX1, BRWD3, BTF3L4, C12orf76, C14orf119, C18orf54, C19orf44, C1GALT1C1, C1QBP, C1orf174, C1orf52, C21orf91, C2orf42, C2orf76, C4orf46, C5orf24, C8orf76, C9orf40, C9orf85, CACNA1G, CACNB4, CACYBP, CALM2, CAMK4, CAMTA1, CAP2, CARF, CARNMT1, CARS2, CATSPERQ, CAVIN1, CBFB, CBLN1, CBR4, CBX1, CBX3, CBX8, CCDC102B, CCDC117, CCDC127, CCDC137, CCDC14, CCDC196, CCL20, CCL24, CCNE1, CCNE2, CCNJ, CCP110, CCSER2, CCT2, CCT4, CCT6A, CCT8, CD46, CD83, CDADC1, CDC26, CDC27, CDC37L1, CDC6, CDC7, CDCA7, CDH11, CDH16, CDK2, CDK5R1, CEBPB, CEBPZ, CEL, CEMIP, CENPK, CENPS, CEP152, CEP19, CEP41, CEP43, CEP63, CEP78, CEP83, CEP85, CEP97, CEPT1, CETN2, CETN3, CFAP20, CFAP251, CFAP36, CFAP44, CFAP70, CFAP96, CGAS, CGGBP1, CGREF1, CGRRF1, CHAC2, CHCHD1, CHCHD4, CHD1L, CHD4, CHEK2, CHN1, CHORDC1, CHRNA5, CHST3, CHSY1, CHTOP, CIAO2A, CIBAR1, CIITA, CILP, CIP2A, CISD1, CISD2, CKS2, CLASP2, CLHC1, CLK1, CLK4, CLNS1A, CLSPN, CMC1, CMC2, CMPK2, CMSS1, CNIH1, CNIH4, CNN3, CNOT6, CNOT7, CNOT9, CNTLN, COA3, COIL, COL1A1, COL1A2, COL3A1, COL6A2, COL8A1, COMMD10, COMMD6, COMMD8, COPRS, COPS5, COPS8, COPS9, COX11, COX14, COX6C, COX7C, CPE, CPNE1, CPOX, CPSF2, CPSF6, CPT1B, CREB1, CRIPT, CRLF3, CRNKL1, CRYGS, CSE1L, CSMD2, CSPP1, CSTF1, CSTF3, CTU1, CTXND1, CUZD1, CWC27, CWF19L2, CXCL5, CXCL8, CXCR4, CYB5R5, CYP4F2, CYRIB, DAD1, DARS1, DBI, DBT, DCAF12, DCAF13, DCAF17, DCAF7, DCAKD, DCBLD2, DCDC2, DCP2, DCPH1, DCTN5, DDX17, DDX19A, DDX46, DDX52, DDX55, DDX60, DEGS1, DENR, DEPDC7, DERL2, DEXI, DHCR24, DHX15, DIXDC1, DKC1, DLG1, DMRT2, DMXL2, DNAAF10, DNAAF11, DNAH14, DNAJA1, DNAJA3, DNAJA4, DNAJB9, DNAJC16, DNAJC21, DNAJC6, DNAJC7, DNER, DOC2A, DOK3, DONSON, DPH5, DPM1, DPP4, DR1, DRC2, DSCC1, DSN1, DSTN, DUSP2, DUSP7, DUT, DYNC2H1, DYNLL1, DYRK1A, E2F5, EBF1, EBF2, EBPL, ECHDC1, ECT2, EDIL3, EDRF1, EED, EEF1AKMT1, EEF1E1, EFCAB13, EFEMP1, EFHC2, EFR3A, EGR3, EGR4, EIF1AX, EIF2AK2, EIF2B3, EIF2S2, EIF2S3B, EIF4A2, EIF4E, EIF5AL1, EIF5B, ELMOD3, ELOC, ELOVL5, ELP1, EMC2, ENOSF1, ENOX2, ENTPD1, ENY2, EPCAM, EPHB3, EPHX2, EPOP, ERCC4, EREG, ERG28, ERGIC2, ERH, ERP29, ESF1, ETNK1, EVA1A, EXO1, EXOG, EXOSC2, EXOSC3, EXTL2, EYA3, FABP5, FABP6, FAM133B, FAM149B1, FAM161A, FAM20A, FAM216A, FAM222A, FAM227A, FAM81A, FAM91A1, FAN1, FANCA, FANCD2, FANCI, FANCL, FANCM, FAP, FASTKD1, FBF1, FBN1, FBXO22, FBXO45, FBXO5, FDXACB1, FEN1, FGF17, FGF9, FGFR1, FGFR1OP2, FGFR4, FICD, FIGNL1, FKBP11, FKBP1A, FKBP1C, FKBP3, FKBP7, FLT1, FLVCR1, FMNL3, FN1, FOXA3, FRAS1, FRK, FUBP1, FUT1, FYTTD1, G2E3, G3BP1, GAB3, GABPA, GABPB2, GAR1, GART, GAS7, GASK1B, GCNA, GCSH, GDF11, GEMIN2, GEMIN5, GEMIN6, GET1, GFM2, GFRA2, GGCT, GGCX, GGH, GINS1, GINS2, GINS3, GLCCI1, GLMN, GLS, GLT8D1, GLT8D2, GMNN, GMPS, GNAS, GOLGA4, GOLGA7, GOLT1B, GON7, GOPC, GORAB, GP2, GPATCH2, GPBP1, GPD1, GPM6B, GPN3, GPR180, GPRASP3, GREM1, GRPEL1, GRPEL2, GSDME, GSS, GTF2A2, GTF2E2, GTF2F2, GTF3C6, GXYLT1, GZF1, H2AC11, H2AC16, H2AC6, H2AZ1, H2BC18, H2BC5, H2BC9, H3C10, H3C14, H3C15, H3C6, H4C14, H4C15, H4C5, H4C8, HACD3, HADHB, HAS2, HAUS6, HDAC2, HELLS, HEMK1, HEMK2, HERC5, HEXIM1, HHAT, HIF1AN, HIKESHI, HLA-DRB1, HLA-DRB5, HMGCR, HMGN1, HMGN3, HNRNPA1L3, HNRNPA2B1, HNRNPA3, HNRNPC, HNRNPH1, HNRNPH3, HNRNPK, HNRNPLL, HOMER1, HOMER2, HOOK1, HOXD13, HOXD8, HS2ST1, HSBP1, HSD17B6, HSD17B7, HSP90B1, HSPA14, HSPA1A, HSPA1B, HSPA4, HSPA4L, HSPD1, HSPE1, HSPH1, HYCC1, ICE2, IDI1, IFI27, IFI44L, IFI6, IFIT1, IFT20, IFT80, IFT81, IGF1, IGF2BP3, IGFBP3, IGIP, IKZF1, IL40, ILKAP, IMPDH2, ING1, INHBA, INIP, INTS13, INTS2, INTS3, INTS6, INTS7, INTU, IPO11, IPO5, IQANK1, ISOC1, ITGA6, ITGAE, ITGB3BP, IVNS1ABP, JAM2, JMJD6, JPT1, KAT2A, KBTBD6, KBTBD7, KBTBD8, KCNB1, KCNJ14, KCTD12, KCTD15, KGD4, KHDC4, KHDRBS3, KIF27, KIF3A, KIF6, KIFAP3, KIFBP, KIN, KLF10, KLRG2, KNTC1, KPNA2, KPNA6, KPNB1, KRABD5, KRT10, L1TD1, L2HGDH, LAMP3, LARP4, LCLAT1, LDAH, LDHB, LEAP2, LEO1, LEPROTL1, LGALS14, LMAN1, LMAN2L, LMLN, LOX, LOXL3, LPCAT1, LRATD2, LRP4, LRP6, LRRC23, LRRC36, LRRIQ1, LRRIQ3, LSAMP, LSG1, LSM3, LSM5, LSM8, LSMEM1, LTN1, LUC7L3, LY6E, LYAR, LYSMD2, LYSMD3, MACROH2A2, MAF, MAGOH, MAGOHB, MAK16, MANEA, MANF, MAP1A, MAP3K20, MAP7D2, MAP7D3, MAPRE1, MAPT, MARVELD2, MATR3, MCC, MCCC2, MCFD2, MCM10, MCM3, MCM6, MCM8, MDH1, MDN1, ME2, MED17, MEF2C, MESD, METTL2B, METTL3, METTL6, MEX3A, MEX3B, MFAP1, MFAP3, MGA, MGME1, MICOS10, MINPP1, MIS12, MIS18A, MIX23, MLEC, MLKL, MMAB, MMACHC, MMD, MMP17, MMS22L, MNS1, MOCS3, MON1A, MORC2, MORC4, MPHOSPH6, MPHOSPH8, MPHOSPH9, MRC2, MRM1, MRPL13, MRPL18, MRPL27, MRPL30, MRPL33, MRPL35, MRPL36, MRPL42, MRPL50, MRPL51, MRPL53, MRPS23, MRPS25, MRPS27, MRPS30, MRPS7, MSANTD2, MSANTD4, MSH2, MSH6, MSL1, MSL2, MSMO1, MSS51, MTBP, MTERF3, MTG2, MTNAP1, MTPAP, MTRES1, MX2, MYBL1, MYCBP, MYO15B, MYO19, N4BP2L2, NAA10, NAA15, NAA20, NAA50, NAB1, NABP2, NAP1L1, NAP1L5, NAPEPLD, NARS1, NASP, NCBP1, NCBP2, NCOA5, NCS1, NDC1, NDUFA1, NDUFA12, NDUFA2, NDUFA8, NDUFAF2, NDUFAF4, NDUFAF7, NDUFB3, NDUFB5, NDUFB6, NDUFB8, NDUFS6, NEDD1, NEDD8, NEK5, NEK9, NEMF, NEMP1, NETO2, NEU3, NFIA, NFS1, NFYB, NGDN, NHEJ1, NHP2, NIFK, NIP7, NIPA1, NKAP, NKD1, NKTR, NLK, NME1, NOC3L, NOL11, NOL12, NOL8, NOP16, NOP56, NOP58, NOVA1, NPM1, NPM3, NPR2, NPRL2, NSA2, NSMCE1, NSUN6, NUCLEOLIN, NUDC, NUDCD1, NUDT21, NUFIP2, NUP107, NUP210, NUP35, NUP43, NUP58, NUP62CL, NUP85, NUP88, NXT1, OAS1, OAS2, OAS3, OBI1, ODC1, ODF2, OGT, OMA1, ONECUT2, ORC6, OSBPL3, OSTC, OSTM1, OTUD3, OTUD6B, OTULIN, OXCT1, P2RX7, P2RY11, P3H1, PABPC1L, PABPC3, PAICS, PAIP2B, PANK1, PANK2, PARD6B, PARK7, PARP15, PARP2, PARPBP, PASK, PAWR, PAXBP1, PBK, PCDH18, PCID2, PCNA, PCNP, PCNX4, PCOLCE2, PCSK9, PCYOX1L, PDCD2, PDCD2L, PDCD5, PDE4DIP, PDE7A, PDHA1, PDP2, PDRG1, PDSS1, PEDS1, PEG10, PFDN2, PFDN6, PFKM, PGAM4, PGBD4, PGRMC2, PHAF1, PHB1, PHF14, PHF20, PHIP, PHLDA1, PIEZO2, PIGF, PIGH, PIGM, PIGN, PIGP, PIGU, PIM2, PIN4, PINX1, PIP4K2B, PIP5K1A, PIPOX, PKD1L3, PKD2, PKNOX2, PLA2G4A, PLAC1, PLAU, PLB1, PLCB4, PLEKHB1, PLG, PLIN4, PLLP, PLPBP, PLSCR1, PM20D2, PMAIP1, PMFBP1, PMS1, PNN, PNO1, PNP, PNPO, PNPT1, POC1B, POFUT4, POGLUT1, POGLUT2, POGZ, POLA1, POLE3, POLG2, POLQ, POLR1B, POLR1C, POLR2D, POLR2H, POLR2K, POLR3F, POLR3G, POP5, POSTN, POTEF, PPAT, PPFIBP1, PPID, PPIL1, PPIP5K1, PPM1D, PPM1K, PPP1CC, PPP1R9B, PPP4R2, PPP4R3A, PPP4R3B, PPWD1, PRDX3, PRDX6, PRELID3B, PRELP, PREPL, PRKAR1A, PRKCB, PRKDC, PROM2, PRP4K, PRPF3, PRPF38A, PRPF38B, PRPF39, PRPF4, PRPF40A, PRR14L, PRR29, PRTFDC1, PSIP1, PSME2, PSMG1, PSPH, PTAR1, PTCD3, PTGR1, PTPDC1, PTPN11, PTPRO, PTPRS, PTRH2, PUM3, PVR, PXYLP1, QKI, QRFP, QSOX2, QTGAL, QTRT2, R3HDML, RAB11FIP3, RAB18, RAB21, RABGGTB, RAC3, RAD1, RAD51C, RAD52, RAE1, RAI14, RAN, RANBP1, RANBP6, RAPGEF6, RARS1, RBBP4, RBBP5, RBM17, RBM18, RBM25, RBM26, RBM27, RBM28, RBM39, RBM4B, RBM5, RBM6, RBM8A, RBP2, RC3H2, RCC2, RCN1, RCN2, RECQL, RFC3, RFC4, RFC5, RFK, RFX3, RGMB, RGPD1, RGPD2, RGR, RGS10, RHOBTB3, RHOT1, RIC8B, RIDA, RLIG1, RNF168, RNF20, RNF34, RNF8, RNFT1, RNGTT, ROMO1, RPA2, RPA3, RPAP3, RPE, RPF2, RPGRIP1L, RPL22L1, RPL23, RPL26, RPL36AL, RPL38, RPN2, RPP21, RPP30, RPRD1A, RPSA2, RRP15, RRP1B, RSPH1, RSRC2, RSRP1, RUMY1, RUMY2, RUMY3, RUMY4, RUVBL1, RWDD2B, RXYLT1, RYK, S100A9, S100PBP, SACM1L, SAMD3, SAMD5, SAMHD1, SAP18, SBNO1, SCAMP1, SCD, SCML1, SCML2, SCML4, SDHC, SEC11C, SEC16B, SEC22A, SEC23B, SEC61G, SEH1L, SELENOI, SELENOT, SENP5, SERBP1, SERPINI1, SET, SETDB2, SF3A3, SF3B3, SFPQ, SFRP2, SFXN1, SGCD, SHQ1, SIAH2, SKIC8, SKIL, SKP2, SLC15A1, SLC16A1, SLC16A10, SLC19A2, SLC23A3, SLC25A17, SLC25A19, SLC29A1, SLC30A2, SLC33A1, SLC35B4, SLC38A9, SLC39A14, SLC39A6, SLC5A3, SLC5A6, SLC5A9, SLC68A1, SLC6A4, SLC9A7, SLCO1B3, SLF1, SLF2, SLIRP, SLX4IP, SMAD9, SMARCD2, SMARCE1, SMC1A, SMC4, SMIM13, SMIM15, SMKR1, SMN1, SMN2, SMNDC1, SMYD2, SNAPC1, SNAPC3, SNRNP40, SNRPB2, SNRPD1, SNRPD2, SNRPD3, SNRPE, SNRPF, SNRPG, SNX16, SNX27, SNX5, SOCS4, SPCS1, SPDL1, SPDYE1, SPON1, SPOP, SPRN, SQLE, SREK1, SREK1IP1, SRGAP2, SRGAP2B, SRGAP2C, SRPK1, SRPRB, SRSF1, SRSF10, SRSF11, SRSF2, SRSF3, SRSF4, SRSF6, SRSF7, SS18L1, SS18L2, SSB, SSR3, SSTR1, STARD4, STAT1, STEAP2, STIP1, STK36, STK38, STK38L, STK4, STRAP, STRN3, STT3B, STX16, STX2, STX6, STXBP4, STYX, SUB1, SUGP2, SUGT1, SULT1A4, SUMO1, SUMO2, SUPT16H, SUPV3L1, SUSD3, SUV39H2, SUZ12, SYNCRIP, SYS1, TAF12, TAF13, TAF15, TAF3, TANC2, TARBP1, TARDBP, TBC1D24, TBC1D31, TBC1D32, TBC1D4, TBCC, TBPL1, TBX3, TCAP, TCFL5, TCP1, TCTN1, TDG, TENT4A, TENT4B, TENT5C, TERF1, TERF2IP, TESC, TEX30, TFAM, TFCP2, TFDP1, TFRC, TGS1, THAP10, THAP11, THAP2, THNSL1, THOC1, THOC2, TIA1, TIAL1, TICRR, TIE1, TIFA, TIGD4, TIMCC, TIMELESS, TIMM17A, TIMM21, TIMM8A, TIMMDC1, TIPIN, TM7SF2, TM7SF3, TMA7, TMCO1, TMED2, TMED5, TMEM126B, TMEM145, TMEM14A, TMEM167A, TMEM255B, TMEM260, TMEM263, TMEM38B, TMEM39A, TMEM68, TMEM70, TMEM74B, TMEM97, TMTC3, TMX1, TNFRSF11B, TOMM22, TOMM34, TOP1, TOP3A, TOPBP1, TP53BP1, TP53RK, TPP2, TPR, TPRKB, TRA2A, TRA2B, TRIAP1, TRIM13, TRIM46, TRIM59, TRIP11, TRIP13, TRIT1, TRMT13, TRMT1L, TRMT5, TRNT1, TRPS1, TRUB1, TSACC, TSFM, TSGA10, TSHZ3, TSLIG2, TSLIG3A, TSN, TSNAXIP1, TSPAN18, TSPAN5, TTC33, TTI1, TTPAL, TUBD1, TUBE1, TUBG1, TULP3, TVP23B, TVP23C, TXLNG, TXNDC17, TXNIP, TYMS, TYW1B, TYW2, TYW3, TYW5, U2SURP, UBA5, UBB, UBE2N, UBE2T, UBE2V2, UBE2W, UBE3D, UBFD1, UBL5, UBP1, UBXN2B, UCHL3, UCHL5, UFM1, UHRF2, UNC93A, UNG, UPF2, UPF3B, UQCC1, UQCC2, UQCC6, UQCR11, UQCRB, UQCRQ, URB1, USP18, USP45, USP48, UTP11, UTP14A, UTP14C, UTP18, UTP20, UTP23, UTP6, VASH2, VCAN, VDAC1, VGLL3, VIL1, VMA21, VRK1, VTA1, WASF1, WDCP, WDHD1, WDR12, WDR3, WDR35, WDR36, WDR41, WDR73, WDR77, WDR82, WDR89, XAF1, XKR8, XPNPEP3, XPO1, XPO4, XPO7, XRCC2, XTBD1, YARS2, YWHAB, ZBED8, ZBTB11, ZBTB21, ZBTB26, ZC3H14, ZC3H15, ZC3H8, ZCCHC7, ZCCHC8, ZCCHC9, ZDHHC21, ZDHHC23, ZDHHC6, ZFC3H1, ZFHX2, ZKSCAN3, ZKSCAN5, ZMPSTE24, ZMYM4, ZMYND19, ZNF132, ZNF182, ZNF239, ZNF248, ZNF280D, ZNF286A, ZNF326, ZNF354A, ZNF37A, ZNF462, ZNF485, ZNF540, ZNF546, ZNF589, ZNF594, ZNF638, ZNF695, ZNF780A, ZNF830, ZNHIT6, ZNRF3, ZRANB2, ZSCAN22

Column: pwad038_suppl_supplementary_table_s4.xlsx-P2_Bortezomib-Vivo_DN
Genes (1494): ABCA1, ABCA13, ABCA2, ABCG1, ABHD4, ABLIM1, ABLIM2, ABTB1, ACAP2, ACBD5, ACE, ACHE, ACOT2, ACP2, ACTN4, ACVRL1, ACYP2, ADAM28, ADAT3, ADD1, ADH1B, ADH1C, ADH4, ADIPOR1, ADNP2, ADRM1, AFAP1, AGAP1, AGFG2, AIFM2, AIRE, AKNA, AKR1C1, AKR1C2, AKR1C3, AKT1, ALDH2, ALDH3B1, ALKBH3, ALKBH4, ALKBH7, ALOX5, AMBRA1, AMFR, AMN, AMOTL2, AMPD3, ANKIB1, ANKMY1, ANKMY2, ANKRD13A, ANKRD28, ANKRD50, ANKRD52, ANXA11, ANXA7, AOC1, AP1S1, AP5Z1, APH1A, APLP2, APOL1, APOL2, ARAP1, ARF5, ARFGEF3, ARHGAP1, ARHGAP21, ARHGAP31, ARHGAP32, ARHGAP45, ARHGDIA, ARHGEF10L, ARHGEF12, ARHGEF28, ARHGEF35, ARHGEF40, ARHGEF5, ARID5A, ARL8A, ARMCX5, ARPIN, ARRDC1, ARSA, ARTN, ARVCF, ASAH1, ASAP2, ASB8, ASL, ASMTL, ASPG, ASPH, ATF5, ATF6B, ATG13, ATG2A, ATG4A, ATG9A, ATG9B, ATN1, ATP10B, ATP2A3, ATP2B4, ATP7A, ATPAF2, ATRN, AUTS2, AXIN1, AZIN2, B3GALT4, B3GNT3, B3GNT7, B4GALNT1, B4GALNT3, BABAM1, BACE1, BACE2, BACH1, BAG1, BAHD1, BAIAP2L2, BAZ2A, BBC3, BBLN, BBS12, BBS4, BCAR1, BCAR3, BCAS3, BCAT2, BCL2L1, BCL2L13, BCL2L15, BCL7B, BCL9, BCL9L, BCOR, BCR, BDKRB2, BET1L, BHLHE41, BICDL1, BICRA, BLOC1S2, BLVRB, BRF2, BRI3, BRPF3, BSDC1, BTBD2, BTN2A2, C11orf68, C11orf71, C15orf62, C17orf113, C19orf47, C1S, C1orf198, C1orf210, C1orf226, C3orf70, C4BPA, C4BPB, C6orf132, C8orf58, C8orf82, CA13, CA14, CACFD1, CACNA1C, CALB1, CAMK1D, CAMK2D, CAMK2G, CAMKK1, CAPN1, CAPN2, CAPN5, CAPNS1, CARD10, CARD19, CARHSP1, CASD1, CASP7, CASTOR2, CASZ1, CAV2, CBLC, CBLL1, CBX7, CC2D1B, CCDC120, CCDC149, CCDC186, CCDC71L, CCDC92, CCDC97, CCNB1IP1, CCNC, CCNDBP1, CD151, CD276, CD44, CD59, CD63, CD82, CDC25B, CDC42BPB, CDC42EP1, CDC42EP4, CDC42EP5, CDC50B, CDH5, CDIPT, CDK2AP1, CDK9, CDKL1, CDS2, CDX2, CEACAM5, CEBPD, CEP126, CEP170B, CEP68, CFAP20DC, CFLAR, CHMP1B, CHMP4C, CHMP6, CHP1, CHPF2, CIC, CILK1, CIRBP, CIZ1, CLCA4, CLCF1, CLCN1, CLDN15, CLDN4, CLIC2, CLIC5, CLIP2, CLN8, CLPX, CMIP, CMTM4, CNKSR1, CNOT12, CNPPD1, COG1, COG5, COL16A1, COMMD9, COQ8B, CORO1B, CORO2A, CORO7, COXFA4L3, CPNE2, CPNE8, CPT1A, CPT2, CPTP, CRACR2B, CRB3, CRCP, CREB3L1, CREBL2, CRIM1, CRISPLD2, CRTC1, CRTC3, CRY2, CRYL1, CSRNP1, CTAGE15, CTAGE4, CTAGE6, CTAGE8, CTAGE9, CTDP1, CTDSP2, CTIF, CTNNA2, CTNNBIP1, CTSA, CTSB, CTSD, CTSO, CTSS, CTTN, CTTNBP2NL, CUL7, CUX1, CX3CL1, CXCL16, CXCR3, CXorf38, CYB561D1, CYB5R1, CYB5R3, CYP4F11, CYREN, DAB2IP, DAGLA, DAP, DAP3, DAZAP2, DBNDD1, DCTN2, DDR1, DDX19B, DDX54, DECR2, DELE1, DENND10, DENND1C, DENND2B, DENND3, DEPP1, DERA, DGCR6L, DGKG, DGKQ, DGKZ, DHDDS, DHRS3, DHRS7, DHX32, DIO3, DISP2, DLG3, DMTN, DNAJB12, DNAJC4, DNASE2, DNPEP, DNTTIP1, DOCK6, DOCK7, DOK1, DOK4, DOLPP1, DPF2, DPM3, DSG2, DTNBP1, DTX2, DTX4, DUOX1, DUOX2, DUSP23, DUSP3, DVL3, DYNC1H1, DYRK1B, E2F6, EAPP, ECHDC3, ECPAS, EDEM1, EDN3, EEF1AKMT3, EEF2, EEIG1, EEPD1, EFCAB14, EFNB1, EGF, EGFR, EHBP1L1, EHD1, EIF2A, EIF2AK1, EIF3F, EIF3G, EIF3L, EIF4E3, ELF3, ELF4, ELL, ELOB, EMC10, EMILIN2, EML3, EP400, EPHA10, EPHX1, EPHX4, EPPK1, EPS8L2, EPS8L3, ERBB2, ERBB3, ERCC5, ERF, ERGIC1, ESRP2, ETNK2, ETS1, ETV6, EXD3, EXOC1, EXOC3, EXOC3L4, EXT2, FAAH2, FAAP100, FADD, FAF2, FAM110C, FAM114A1, FAM120AOS, FAM168B, FAM177A1, FAM219A, FAM241B, FAM3A, FAM3D, FAM53B, FBLIM1, FBXL14, FBXL15, FBXL18, FBXO31, FBXO32, FBXO34, FBXW4, FBXW9, FCMR, FECH, FHOD1, FIS1, FKBP8, FKBP9, FLII, FLNB, FLNC, FLOT2, FLYWCH1, FMO5, FNIP2, FOXA1, FOXK1, FOXN3, FOXO1, FOXO4, FOXP4, FPGS, FRMD1, FRMD8, FRS3, FTL, FUCA2, FURIN, FUT6, FYCO1, G6PC3, GAA, GAB2, GABARAPL1, GADD45G, GAK, GALE, GALNT11, GALNT12, GATD1, GBA1, GBP2, GBP4, GCLC, GCLM, GCOM1, GGACT, GGT1, GGT6, GIPR, GJB3, GK, GLA, GLMP, GLUL, GMEB2, GMIP, GNA14, GNPTG, GOLGA2, GOLM2, GPNMB, GPR153, GPR160, GPRC5C, GPRIN2, GPRIN3, GPX3, GRB7, GRID2IP, GRINA, GRK2, GRK6, GRN, GSE1, GSKIP, GSTK1, GSTM4, GSTO1, GSTP1, GTF2F1, GTF2IRD1, GTF2IRD2, GTPBP1, GUCD1, GUCY2C, H1-0, H4C3, H6PD, HACL1, HBP1, HDAC5, HDAC7, HDAC9, HEATR6, HEBP2, HERC2, HERPUD2, HFE, HGD, HGS, HIBADH, HIF1A, HIF3A, HIGD2A, HIVEP1, HK1, HLA-B, HLA-C, HLA-DQB1, HLA-E, HLA-F, HMG20B, HNF1B, HOXA6, HOXB3, HPDL, HPS1, HPSE, HRCT1, HS1BP3, HSD11B2, HSD17B11, HTATIP2, IBA57, ICA1, ICAM1, ICOSLG, IDE, IDH2, IDUA, IFITM1, IFITM3, IFT140, IGDCC4, IGF2, IGSF8, IL13RA1, IL15RA, IL17D, IL17RA, IL17RC, IL18, IL20RA, IL22RA1, IL23R, IL24, IL34, IL3RA, IL4R, INAVA, INF2, INO80, INPP5A, INPP5E, INPP5K, INSR, IQGAP1, IQSEC1, IRAK1, IRF1, IRF2, IRS1, IRS2, ISX, ITFG2, ITGB4, ITGB5, ITM2C, ITPK1, ITPKB, ITPKC, ITPR3, ITPRIPL2, JADE2, JOSD1, JUN, JUP, KALRN, KANK2, KAT5, KAT8, KBTBD2, KCMF1, KCNK5, KCNQ1, KCNS1, KCTD10, KCTD17, KDF1, KDM2A, KDM4B, KDM5B, KDM5C, KEAP1, KHNYN, KIAA0040, KIAA0319, KIAA0513, KIAA0930, KIAA1191, KIAA1217, KIAA1671, KIF13B, KIF1C, KIF21B, KLF13, KLF6, KLF9, KLHDC2, KLHDC3, KLHDC7A, KLHL21, KMT2B, KMT5A, KPNA7, KRT86, KRTCAP3, LAMA5, LAMB3, LAMC1, LAMC2, LAMP2, LANCL2, LARGE1, LASP1, LCN2, LDLRAD4, LEMD1, LGALS8, LGALS9, LGALS9B, LGALS9C, LGMN, LGR4, LIMD1, LIMD2, LIMK1, LIPH, LITAF, LMF1, LMF2, LMTK2, LNPK, LNX1, LPCAT3, LPIN2, LPP, LRATD1, LRCH4, LRFN4, LRP10, LRP5, LRRC3, LRRC32, LRRC75A, LRRK1, LYPD8, MACROD1, MADD, MAFF, MAFK, MAML2, MAML3, MAN1A1, MAN2B1, MAN2B2, MAN2C1, MAOA, MAP1LC3B, MAP1S, MAP2K6, MAP3K6, MAP3K7CL, MAPK3, MAPK7, MAPKAPK2, MAPKAPK3, MARCHF2, MARCHF7, MARK4, MARVELD3, MAU2, MAVS, MBD6, MBLAC1, MBP, MCRIP1, MDFI, MDK, ME1, MECOM, MED13L, MED16, MED22, MED25, MEF2D, METTL27, MFSD1, MGAT1, MGAT4B, MGLL, MIA3, MICAL2, MICALL1, MICU1, MID1, MIDEAS, MIDN, MIEF2, MKNK2, MKRN1, MMP24OS, MNT, MOB2, MOSPD3, MPG, MPST, MRI1, MRO, MROH1, MSANTD3, MSRB1, MTA3, MTHFR, MUC1, MUC12, MUC13, MUC20, MUC3A, MUC4, MUL1, MVP, MXD4, MYD88, MYEOV, MYH14, MYLK, MYO18A, MYO1D, MYO5B, MYO7B, MYRIP, MZT2A, NAA60, NAA80, NAGA, NAGLU, NAGPA, NAMPT, NAV2, NBPF14, NCBP2AS2, NCKAP1, NCOA1, NCOR2, NDFIP2, NDRG2, NDST1, NECAP2, NECTIN4, NEDD4L, NELFA, NEO1, NET1, NEU1, NEURL1B, NFIC, NFKBIL1, NFX1, NGEF, NHERF2, NHSL3, NIPSNAP2, NIT2, NLRC5, NLRP1, NME4, NMI, NOA1, NOD1, NOL3, NOP53, NOS1AP, NOS2, NOTCH2, NOTCH2NLA, NOX1, NOXA1, NPLOC4, NQO1, NR0B2, NR1H2, NR3C2, NRIP3, NSFL1C, NUCB1, NUDT12, NUDT16, NUMA1, NUPR1, NYNRIN, OGFR, OPTN, OR2A4, OR2A7, OSBP2, OSGIN1, OTUD1, OTUD5, OTUD7B, PACS1, PALLD, PANX2, PAQR5, PARN, PARP3, PATL1, PAX8, PCDH1, PCDHA11, PCDHB13, PCDHB14, PCDHB4, PCIF1, PCNX3, PCSK6, PDE9A, PDGFA, PDIA5, PDK2, PDK4, PDZK1IP1, PELI2, PELI3, PEMT, PEPD, PER1, PEX14, PEX16, PEX19, PEX39, PFKL, PFN2, PGAP3, PGCKA1, PGPEP1, PHACTR3, PHC2, PHETA1, PHETA2, PHEX, PHF1, PHF2, PHRF1, PHTF1, PI3, PID1, PIGZ, PIK3IP1, PIM3, PINK1, PIP4P1, PIR, PITPNM3, PITRM1, PIWIL4, PKIG, PKP3, PLA2G10, PLA2G12A, PLA2G15, PLA2G4F, PLAA, PLAC9, PLBD2, PLCD3, PLCXD2, PLD2, PLD3, PLEC, PLEKHA7, PLEKHG3, PLEKHG6, PLEKHH3, PLEKHM1, PLEKHM2, PLIN3, PLPP3, PLPP6, PLS3, PLXNB2, PNKP, PNPLA2, PNPLA8, PNRC1, POLM, POLR2A, POLR3C, POM121, POM121C, POMT1, POU6F1, PPARA, PPARGC1A, PPFIA1, PPL, PPP1R14C, PPP1R35, PPP2R1A, PPP2R3A, PPP4R1, PPP6R2, PRKAB1, PRKAR1B, PRKCSH, PRKD2, PRKN, PRMT2IP, PROC, PROS1, PRR12, PRR15, PRRG2, PRRG4, PRSS16, PRSS22, PRSS27, PRSS3, PRUNE2, PSAP, PSD4, PSKH1, PSMB1, PSMB10, PSMB2, PSMB4, PSMB6, PSMB7, PSMC1, PSMC2, PSMC3, PSMC4, PSMD1, PSMD11, PSMD13, PSMD14, PSMD2, PSMD3, PSMD4, PSMD7, PSME4, PTGES2, PTP4A3, PTPN23, PTPN3, PTPN9, PTPRE, PTPRN2, PTTG1IP, PWWP2B, PXDC1, PXN, R3HCC1, R3HDM4, RAB11B, RAB11FIP1, RAB11FIP4, RAB11FIP5, RAB15, RAB25, RAB27A, RAB27B, RAB37, RAB40C, RAB43, RABEP2, RABGGTA, RAD9A, RAI1, RAI2, RALBP1, RALGAPA1, RANBP10, RAP1GAP2, RAPGEF1, RAPGEF5, RASA3, RASA4, RASSF7, RBM11, RBM3, RBM42, RBPMS, RCAN3, REG1A, RELA, RELB, RENBP, REPS2, RERE, RETREG2, REX1BD, REXO1, RFFL, RFLNA, RGP1, RGS12, RGS3, RHBDD2, RHBDD3, RHBDF1, RILP, RIMBP2, RIMS3, RIN3, RIOK3, RIPOR1, RNF126, RNF141, RNF185, RNF207, RNF216, RNF26, RNF31, RNF32, RNF38, RNF39, RNF4, RNF44, RNPEPL1, ROM1, RPH3AL, RPL10, RPL10A, RPL13, RPL13A, RPL15, RPL18A, RPL3, RPLP0, RPS14, RPS2, RPS3, RPS5, RPS6KA2, RPS6KA3, RPS6KA4, RPS6KC1, RPS9, RPUSD1, RRAGC, RRBP1, RREB1, RTN3, RUSF1, S100P, SACK1E, SACK1F, SACK1H, SAMD4B, SAP130, SBF2, SBNO2, SCAMP5, SCARF2, SCMH1, SCNN1A, SCRN1, SCYL1, SDCCAG8, SDHAF2, SELENON, SELENOP, SEMA4B, SEMA4C, SEMA4D, SEPTIN10, SERINC2, SERPINB8, SESN3, SESTD1, SETD1A, SF1, SF3A2, SFXN5, SGPP2, SGSH, SH2D2A, SH2D3A, SH3BP2, SH3BP5L, SH3GL1, SH3GLB1, SH3GLB2, SH3RF1, SH3RF2, SH3TC1, SHANK2, SHB, SHC1, SHC2, SHF, SHROOM1, SHROOM3, SIDT2, SIGIRR, SIPA1L2, SIRT2, SIRT3, SLC12A7, SLC16A5, SLC17A5, SLC18A2, SLC20A2, SLC22A23, SLC25A16, SLC25A29, SLC25A6, SLC26A1, SLC26A11, SLC29A3, SLC35B2, SLC35C1, SLC35D3, SLC36A4, SLC37A1, SLC37A3, SLC37A4, SLC38A7, SLC39A13, SLC39A4, SLC39A8, SLC40A1, SLC43A2, SLC44A4, SLC45A4, SLC60A1, SLC6A14, SLC6A7, SLC7A4, SLC7A8, SLC8B1, SLC9A8, SLCO2B1, SLCO3A1, SMAD3, SMIM19, SMIM31, SMPD1, SMPD3, SMURF1, SNORC, SNTA1, SNX21, SNX30, SNX33, SNX8, SOD1, SOD2, SOD3, SORBS3, SOWAHA, SOWAHB, SP1, SPATA12, SPATA20, SPDYE3, SPECC1, SPHK2, SPINT1, SPIRE2, SPMIP4, SPNS2, SPSB1, SPSB2, SPTAN1, SPTBN2, SQOR, SQSTM1, SREBF1, SSBP3, SSH3, SSNA1, SSTR5, ST3GAL4, STAP2, STAT3, STAT5A, STAT6, STBD1, STEAP4, STIM1, STING1, STK11IP, STK24, STOML1, STRN4, STX3, STX4, STX5, STYK1, SUGP1, SULF2, SULT1A1, SUMF2, SUMO3, SUN1, SUSD1, SUSD6, SVOPL, SWAP70, SYN3, SYT1, SYT13, SZT2, TAB1, TACC2, TAF5L, TALDO1, TAMALIN, TANC1, TAPBPL, TAX1BP1, TBC1D13, TBC1D14, TBC1D15, TBC1D17, TBC1D2, TBC1D22A, TBC1D25, TBC1D9B, TBL1X, TBXAS1, TCF25, TCIRG1, TCN2, TCTA, TEAD3, TECPR1, TESMIN, TFCP2L1, TFE3, TFEB, TGFB1I1, TGFBRAP1, THAP7, THRA, THSD4, TICAM1, TINAGL1, TINF2, TIRAP, TJP3, TLCD2, TLE1, TLE2, TLE3, TLE5, TLR6, TMC5, TMC7, TMCC3, TMED1, TMED4, TMEM106B, TMEM115, TMEM123, TMEM127, TMEM129, TMEM134, TMEM139, TMEM140, TMEM144, TMEM171, TMEM176A, TMEM176B, TMEM178B, TMEM179B, TMEM18, TMEM222, TMEM236, TMEM259, TMEM37, TMEM45B, TMEM51, TMEM59, TMEM62, TMEM86A, TMEM87A, TMPRSS13, TMPRSS2, TMPRSS3, TMT1B, TNFRSF14, TNFRSF1A, TNFSF10, TNFSF9, TNIP1, TNIP2, TNK2, TNRC18, TOLLIP, TOM1, TOR4A, TOX4, TP53I11, TP53I13, TP53INP2, TPCN2, TPK1, TPRN, TRAF3, TRAF3IP2, TRAK1, TRIM26, TRIM29, TRIM31, TRIM44, TRIM68, TRIM8, TRIOBP, TRIP10, TRIP6, TRMO, TRPM4, TRPV3, TSC22D4, TSEN34, TSKU, TSNARE1, TSPAN12, TSPAN15, TSPAN17, TSPO, TST, TTC22, TTC39A, TTYH3, TWSG1, TXNDC11, UBALD2, UBC, UBE2J1, UBE2R2, UBL3, UBOX5, UBR3, UBR4, UBXN1, UBXN6, UCHL1, UFD1, ULK1, ULK3, UNC13B, UNC93B1, UNKL, USP19, USP3, USP38, USP43, USP5, VAMP2, VAMP3, VASP, VAT1, VAV2, VCP, VDR, VEGFB, VIPR1, VMAC, VNN1, VPS11, VPS18, VPS28, VPS37B, VPS51, VPS9D1, VSIR, VSTM5, VWA1, VWA2, VWA5A, VWA7, WASF2, WASHC2A, WASHC2C, WBP2, WDR13, WDR25, WDR45, WDR6, WDTC1, WFS1, WIPI1, WIPI2, WIZ, WNT16, XDH, XK, XRN1, YJU2, YY1AP1, ZBED1, ZBED6, ZBTB22, ZBTB4, ZBTB42, ZBTB47, ZBTB7A, ZBTB7C, ZC3H3, ZC3H4, ZDHHC1, ZDHHC24, ZDHHC4, ZER1, ZFAND3, ZFP36L2, ZFYVE26, ZFYVE28, ZG16B, ZMIZ1, ZMYND15, ZNF185, ZNF213, ZNF217, ZNF219, ZNF282, ZNF292, ZNF316, ZNF318, ZNF319, ZNF335, ZNF394, ZNF408, ZNF414, ZNF416, ZNF460, ZNF496, ZNF513, ZNF543, ZNF579, ZNF580, ZNF581, ZNF598, ZNF628, ZNF629, ZNF646, ZNF687, ZNF704, ZNF710, ZNF746, ZNF777, ZNF784, ZNF787, ZNF800, ZNF837, ZNF865, ZSWIM6, ZXDA, ZYX, ZZEF1
